Source: Rummagene, which extracts columns of genes from supplementary tables. Genes are given as human symbols even where the study used another organism, and not in the table's order.

Genes (5): DUSP1, MIF, MUC1, TLR2, TLR5
Column: jcm-12-01391.nxml--Unnamed_0
Caption: increased levels of IL-8 and patients with a higher eosinophil percentage had worse QoL (**Table 3**)  Association between SNOT-22 and molecular parameters. IL-8 interleukin 8, MUC1 mucin 1, MKP1 mitogen-activated protein kinase phosphatase 1, MIF macrophage migration inhibitory factor, GRα Glucocorticoid receptor α, TLR2 toll-like receptor 2, TLR4 toll-like receptor 4, TLR5 toll-like receptor 5IL-8_logMUC1MKP1MIFGRαTLR2TLR4_logTLR5Eosinophils (%)

Paper: PMC9965377
